Paper: PMC4168835
Source: Rummagene, which extracts columns of genes from supplementary tables. Genes are given as human symbols even where the study used another organism, and not in the table's order.

Column: mv-v20-1281.nxml--Gene
Caption: analysis and adjusted for PC1–3 using linear regression in PLINK. In Table 2 and **Table 3**  PC adjusted age-at-diagnosis association analysis resultsPPFIA2LOC644489GOT2L1PCSK6CLLU1OSLOC100131284LOC100132669LOC100128570TRPM1LOC100128665MAP1LC3BRRP15SNAPC5LOC729862LOC729578MYO3BSYPC2LOC645433C18orf56MRPL50P1TBX3EPHA4SYCP2L1TD1LOC441644FAM176ASLC24A4WSCD1LOC100130433LOC729984HRH2CHMP1BGRID1HAND1
Genes (13): ACSS3 ANAPC4 BAAT CEMIP CLUL1 FBXO31 GNAL MAP2K1 MTMR10 PATJ PHACTR3 SAP30L SNRPA1

Column: mv-v20-1281.nxml--Right_Gene
Genes (18): CHMP1B EPHA4 EVA1A GRID1 HAND1 HRH2 L1TD1 MAP1LC3B MYO3B PCSK6 PPFIA2 RRP15 SLC24A4 SNAPC5 SYCP2 TBX3 TRPM1 WSCD1
